Paper: PMC12067316
Source: Rummagene, which extracts columns of genes from supplementary tables. Genes are given as human symbols even where the study used another organism, and not in the table's order.

Column: fphar-16-1560420.nxml-TABLE_4-Gene_name
Genes (10): HMGCS2, A2M, MZB1, CHIA, KNG1, GTF2H2, HCLS1, NPC2, PLEKHO2, SCAMP5

Column: fphar-16-1560420.nxml-TABLE_5-Gene_Symbol
Genes (10): CAT, ACO2, ATP5F1B, CYCS, ACTB, FN1, MDH2, SDHA, AKT1, ATP5F1A
